Gene lists read by software from the paper's tables and supplementary files (Rummagene). Names were converted to human gene symbols, whatever the organism studied; row order is not kept.

Genes (6): MSH5, GPANK1, PRB3, BAG6, CLIC1, C6orf47
Column: 12903_2019_Article_815.nxml--Groups
Caption: However, a statistically significant difference was found in SMH post-irradiation between the groups (Table **3**)  Microhardness value of permanent dentin treated with different anti-caries agents, and results of LSD-t pairwise comparison test post-irradiation between-groups (−χ ± S, n = 7, MHV)G1G2G3G4G5G6G7G8

Paper: PMC6570839
